Paper: PMC11295857
Gene lists read by software from the paper's tables and supplementary files (Rummagene). Names were converted to human gene symbols, whatever the organism studied; row order is not kept.

Column: 12936_2024_5056_MOESM3_ESM.xlsx-Human-Identifiers
Genes (156): RANBP1 CRLF3 XPO7 RUVBL2 AQP1 PPIA PRDX1 FN3K OXSR1 RAN CCT5 USP5 TXN YWHAQ AK1 AP2A1 ADD1 HBQ1 SEMA7A ADD2 S100A6 ACLY CCT4 EPB42 PSMD9 RILP GSTO1 PSMF1 CCT2 YWHAB GLIPR2 FBXO7 DCXR PPP2R1A CA2 CAPZA2 YOD1 CA1 ACP1 FLOT1 GCLM KCMF1 DIAPH1 CCT6A CD59 ABCG2 RIC8A HSPA8 PSMC3 SELENBP1 CTTN CCT3 BLVRB CAPN1 RAB1A CCT8 PRDX6 KEL CLTC MPST ATIC YWHAE CAMSAP2 PAFAH1B3 GCLC BLVRA DNM2 EIF2S2 DMTN STOM CSNK1A1 PARK7 TGM2 ACHE TPM3 PCMT1 ZC3HAV1 SPTB BAG2 UBA1 CAPZB STIP1 TMOD1 RAD23A YARS1 MPP1 RAP2B PA2G4 MAPRE1 PSMC6 PRDX2 C2CD2L ANK1 PAICS SNCA CAPNS1 MTPN HMBS HBA1 NSF SH3BGRL3 PDCD6IP ACTG1 DDI2 ADK RHAG UBAC1 EPB41L2 ALDH9A1 IPO4 TPM4 CAPZA1 CARHSP1 SMIM1 FLOT2 RAB10 ERMAP PCBP1 PRKAR1A OLA1 HAGH CD47 TCP1 CFL1 EPB41 ADD3 DNAJB2 GFUS SH3BGRL USP14 PTBP1 MIB1 SYNCRIP EPB41L1 PKLR PFKL TPM1 PSMA1 CCT7 RUVBL1 SH3GLB2 S100A4 SPTA1 FAU GAPDH RHCE ESD ALDOA GLRX3 CBR1 CYBRD1 CDC42 EIF2S1 RPS17 HBB PSMA5

Column: 12936_2024_5056_MOESM3_ESM.xlsx-Human_membrane_enriched-Gene_names
Genes (43): MIB1 DMTN RAP2B PPP2R1A KEL HSPA8 PDCD6IP FLOT2 PRKAR1A ADD3 RIC8A FLOT1 YWHAQ ERMAP CYBRD1 ATIC BLVRB DNM2 ACP1 UBA1 MPP1 ACHE USP14 CCT4 PA2G4 ACLY CAPN1 ADD2 AP2A1 CTTN ADD1 RAB10 EPB41 TGM2 GAPDH UBAC1 CRLF3 CCT3 SPTB ACTG1 CA2 ANK1 SPTA1
